Gene lists read by software from the paper's tables and supplementary files (Rummagene). Names were converted to human gene symbols, whatever the organism studied; row order is not kept.

Genes (5): TIMP3, FN1, MMP9, AQP1, TIMP4
Column: pone.0151644.s010.xls-Sheet1-gene
Caption: by inducing ECM degradation, were investigated in MOLT-3 cells using qPCR (Fig 1 and **S1 Table**)  qPCR analysis of mRNA expression in MOLT-3.(XLS)  Click here for additional data file

Paper: PMC4807090
